Paper: PMC3382204
Gene lists read by software from the paper's tables and supplementary files (Rummagene). Names were converted to human gene symbols, whatever the organism studied; row order is not kept.

Column: pone.0039542.s003.doc-0-Gene_Symbol
Caption: and functional characteristics, as annotated in the Gene Ontology (See in Figure S1 and **Table S1**)  List of 276 candidate disease genes. (DOC)  Click here for additional data file
Genes (275): ABCG1, ABL1, ACP1, ACSL1, ACTA1, ACTB, ACTC1, AGPAT2, ANPEP, APBB1, APOH, APP, AR, AXIN2, B2M, BCL2L1, BCL3, BGN, BIRC3, BMP4, BRCA1, CALR, CANX, CAPN10, CAPNS1, CARD8, CAT, CAV1, CCL11, CCL2, CCN2, CD14, CD163, CD44, CD55, CD58, CD59, CD63, CD69, CD9, CDH2, CDK2, CDKN1B, CHI3L1, CISH, COASY, COG2, COL1A2, COL3A1, COL4A5, COL4A6, COMT, COPS5, CRADD, CRKL, CTSB, CTSL, CXCR4, CYCS, CYP27A1, CYP46A1, DAXX, DRD2, DST, DUT, ECE1, EDN1, EDNRA, EIF2AK2, ENG, ENPP2, EPHX1, EPHX2, ERBB2, ESD, ESR1, EZR, F2R, FABP3, FADD, FCGRT, FGL2, FGR, FLNB, FOSL1, FURIN, FUT4, FXN, FXR1, GAL, GATA6, GCFC2, GHR, GNAI1, GNAQ, GNB1, GNB3, GPI, GRB2, GRK2, GSK3B, GSTP1, GTF2B, GYPA, GZMA, HAPLN1, HDAC1, HDAC3, HDLBP, HIF1A, HNF1A, HNF1B, HNF4A, HPRT1, HSP90AA1, HSP90AB1, HSPA4, HSPA5, HSPA8, HSPB1, HSPD1, IDE, IFI27, IFI44, IFNGR1, IGF1, IGF1R, IGF2, IGF2R, IL18R1, IL1A, IL1R2, IL23A, IL2RA, IL3, IL6ST, ILK, IRAK1, IRS1, ITGA3, ITGA5, ITGA6, ITGAV, ITGB3, JAK3, KAT2B, KIT, KRT8, LAD1, LBP, LMNA, LPL, LRPAP1, LTA, LTBR, M6PR, MAP2K1, MAP2K2, MAP2K3, MAP3K1, MAPK10, MAPK8IP1, MATK, MED1, MEFV, MEN1, MET, MGLL, MIF, MME, MMP13, MSN, MTHFR, MTOR, MYBPC3, MYC, MYH9, MYL2, NAMPT, NCOA1, NCOA2, NCOR1, NDC80, NFATC1, NFKB2, NFKBIB, NFKBIE, NGF, NKX2-5, NOS3, NOX4, NR1H2, NR5A2, NSMAF, NUDT6, P4HB, PAICS, PCK2, PDCD1, PDGFRB, PDPK1, PGGT1B, PGM1, PGM3, PIK3R1, PIK3R3, PIK3R5, PKN1, PLAT, PLAU, PLAUR, PLD2, PLPP1, PPARD, PPP1R12A, PPP1R3A, PRKCE, PRKCQ, PRNP, PSEN2, RARA, RB1, RELA, RELB, RIPK1, RIT2, RXRA, S100A9, SCAP, SELP, SERPINE1, SETBP1, SGCB, SHC1, SLC11A1, SLC27A4, SLC33A1, SLC38A6, SLURP1, SMAD3, SMARCA2, SOCS2, SOCS3, SP1, SRF, STAT1, TAB2, TFAP2A, TGFBR2, TGM2, THBS2, TIMP1, TIMP3, TLR2, TLR3, TLR5, TLR7, TNC, TNFRSF12A, TNFRSF13C, TNFRSF14, TNFRSF18, TNFRSF1A, TNFRSF4, TNFSF12, TNFSF13B, TNNI3, TOLLIP, TREM1, TRIM63, TSC2, TUBA4A, TUBB6, USF2, VLDLR
